Paper: PMC10118360
Source: Rummagene, which extracts columns of genes from supplementary tables. Genes are given as human symbols even where the study used another organism, and not in the table's order.

Column: medi-102-e33630.nxml--G; medi-102-e33630.nxml--G_M-F
Caption: only showed in RS aged 50 to 59 (Z = −2.615, P = .009)(Table **4**)  The comparison of CT signs of PILA between males and femalesG1PG2G3G4G5G6
Genes (5): BAG6, C6orf47, CLIC1, GPANK1, PRB3
